Paper: PMC10819261
Gene lists read by software from the paper's tables and supplementary files (Rummagene). Names were converted to human gene symbols, whatever the organism studied; row order is not kept.

Column: micromachines-15-00096.nxml-Table_1-D
Genes (6): ACKR2 CENPX DIO2 DIO3 MAB21L3 UBA7
